Paper: PMC12017514 (part 4 of 4)
Source: Rummagene, which extracts columns of genes from supplementary tables. Genes are given as human symbols even where the study used another organism, and not in the table's order.

Column: pgen.1011407.s011.xlsx-SCZ_oligo_hmagma-gene_ensg
Genes (186): ABHD2, ABTB2, ADPGK, AGAP3, AGBL3, AGTPBP1, AHCY, ANKH, AP3B1, AQP5, ARG2, ARL2BP, ARMH1, ASB6, ATF4, ATF7IP, ATG16L1, ATP6V0A1, ATXN7L3B, AVPR1B, BCL2, BCL2L2, BCL2L2-PABPN1, BDH2, BIN1, BOD1, C1orf21, C2orf80, C9orf50, CACNB1, CADM2, CATSPERZ, CCDC112, CCDC24, CD164, CFAP184, CFL2, CHCHD5, CHD7, CHST2, CLPTM1, CLTA, CNOT2, COASY, CPEB3, CPVL, DDX27, DNM3, DPF1, EBNA1BP2, EFCAB5, EID1, EIF4A2, ELF2, FAM13B, FAM168B, FBXO31, FEN1, FNBP4, FOSL2, GABPB2, GARIN5A, GAS7, GNB1, GNE, GNG7, GPR61, GPRC5B, GRIA4, GSE1, H2AC8, H3-3A, HDDC3, HES5, HMGA1, HMGCR, HPF1, IDH1, IFRD2, IL6R, IQCK, KCNC1, KNOP1, KRIT1, LARP7, LRRC8E, MEIS1, MEX3C, MICAL1, MLF2, MRPL43, MSH6, MTDH, MYH7B, MYPOP, NAPEPLD, NENF, NEO1, NFKBIA, NKX2-2, NLK, NOVA1, NPIPB2, NTMT1, OTUD7B, PABPN1, PAIP2, PAIP2B, PCDHGA4, PCGF5, PCNA, PDZD7, PFDN1, PHF3, PIGM, PIK3R1, PIM3, PINX1, PJA2, PLAAT3, PLB1, PLEKHB1, PPAT, PRPF38B, PSD2, PSMD12, PSME3IP1, PSPH, PTGFRN, RBPJ, RPL29, RPS19BP1, RSPRY1, RUSC2, SCN3A, SDC3, SEC14L2, SEMA4G, SERINC5, SH3PXD2A, SHC4, SLC41A1, SMAD7, SMPD2, SNU13, SNX29, SORL1, SOX2, SPRY2, STIP1, TADA1, TAF10, TAF13, TBC1D10B, THAP8, THAP9, THRAP3, TIAM1, TMCC2, TMED2, TMEFF2, TMEM125, TOB2, TOX3, TRMO, TRPC4AP, TRPT1, TSC22D1, TTC16, TTL, TWNK, UBA6, UBE2L6, UBE2Q1, UBE4A, UNC45A, UQCR10, VPS26B, WDR87, WIPF1, ZC3H4, ZMAT5, ZNF354C, ZNF462, ZNF608, ZSCAN1

Column: pgen.1011407.s011.xlsx-SCZ_oligo_hmagma-gene_name
Genes (187): ABHD2, ABTB2, ADPGK, AGAP3, AGBL3, AGTPBP1, AHCY, ANKH, AP3B1, AQP5, ARG2, ARL2BP, ARMH1, ASB6, ATF4, ATF7IP, ATG16L1, ATP6V0A1, ATXN7L3B, AVPR1B, BCL2, BCL2L2, BCL2L2-PABPN1, BDH2, BIN1, BOD1, C1orf21, C2orf80, C9orf50, CACNB1, CADM2, CATSPERZ, CCDC112, CCDC24, CD164, CFAP184, CFL2, CHCHD5, CHD7, CHST2, CLPTM1, CLTA, CNOT2, COASY, CPEB3, CPVL, DDX27, DNM3, DPF1, EBNA1BP2, EFCAB5, EID1, EIF4A2, ELF2, FAM13B, FAM168B, FBXO31, FEN1, FNBP4, FOSL2, GABPB2, GALNT13, GARIN5A, GAS7, GNB1, GNE, GNG7, GPR61, GPRC5B, GRIA4, GSE1, H2AC8, H3-3A, HDDC3, HES5, HMGA1, HMGCR, HPF1, IDH1, IFRD2, IL6R, IQCK, KCNC1, KNOP1, KRIT1, LARP7, LRRC8E, MEIS1, MEX3C, MICAL1, MLF2, MRPL43, MSH6, MTDH, MYH7B, MYPOP, NAPEPLD, NENF, NEO1, NFKBIA, NKX2-2, NLK, NOVA1, NPIPB2, NTMT1, OTUD7B, PABPN1, PAIP2, PAIP2B, PCDHGA4, PCGF5, PCNA, PDZD7, PFDN1, PHF3, PIGM, PIK3R1, PIM3, PINX1, PJA2, PLAAT3, PLB1, PLEKHB1, PPAT, PRPF38B, PSD2, PSMD12, PSME3IP1, PSPH, PTGFRN, RBPJ, RPL29, RPS19BP1, RSPRY1, RUSC2, SCN3A, SDC3, SEC14L2, SEMA4G, SERINC5, SH3PXD2A, SHC4, SLC41A1, SMAD7, SMPD2, SNU13, SNX29, SORL1, SOX2, SPRY2, STIP1, TADA1, TAF10, TAF13, TBC1D10B, THAP8, THAP9, THRAP3, TIAM1, TMCC2, TMED2, TMEFF2, TMEM125, TOB2, TOX3, TRMO, TRPC4AP, TRPT1, TSC22D1, TTC16, TTL, TWNK, UBA6, UBE2L6, UBE2Q1, UBE4A, UNC45A, UQCR10, VPS26B, WDR87, WIPF1, ZC3H4, ZMAT5, ZNF354C, ZNF462, ZNF608, ZSCAN1

Column: pgen.1011407.s012.xlsx-AD_Kunkle2019_microglia_hmagma-genes
Genes (15): ARRB2, ATG16L1, ATXN3, CBX3, CPSF2, HNRNPA2B1, MGAT4B, NDUFB1, OTULIN, PFDN1, SC5D, TRIP11, TRIT1, TSPAN14, UBE2N

Column: pgen.1011407.s012.xlsx-PD_microglia_hmagma-genes
Genes (14): CNOT7, CPEB2, FGF20, FMNL1, ITPKB, MAP3K14, METTL8, P2RY13, SUCNR1, TRIM46, UBE2Q1, VPS37A, ZBTB7B, ZDHHC2

Column: pgen.1011407.s012.xlsx-ALS_oligo_hmagma-genes
Genes (11): CSPG5, CYP27A1, GPR107, HSPA1L, IRF2, KANSL1, MAP4, MAPT, PSMB10, SMARCC1, TECR
